Paper: PMC8739656
Source: Rummagene, which extracts columns of genes from supplementary tables. Genes are given as human symbols even where the study used another organism, and not in the table's order.

Column: 12864_2021_8244_MOESM1_ESM.xlsx-Table_S4-Table_S4_Primers_used_in_the_quantitative_real-time_PCR_validation_experiment_of_10_differentially_expressed_genes_plus_3_reference_genes
Caption: A content and the SCD genotype on carcass and IMF content and FA composition, **1**  Additional file 1
Genes (12): ABCA1 CILP2 COMP FGF10 HPRT1 MTTP MVK OTOR PPARA RPL32 SCD TNMD

Column: 12864_2021_8244_MOESM1_ESM.xlsx-Table_S6-Unnamed_1
Caption: A content and the SCD genotype on carcass and IMF content and FA composition, **1**  Additional file 1
Genes (187): AADAC ABCA1 ABCC2 ABCC4 ACAA1 ACTC1 ACVRL1 ADAP2 ADCK5 ADCY10 ADPRH AGK ANXA8 ARHGEF37 AURKB B3GALT2 BAZ1B BORA BPNT2 CA14 CACNA1I CCR1 CDK1 CDK13 CDNF CEACAM1 CGGBP1 CHRDL2 CILP2 CLCF1 CNOT8 CNST COL17A1 COL4A4 COMP CORO1A COX15 CPEB2 CRACR2B CRYBB3 CTSL CWF19L1 CYB561D1 DFFA DNAH10 DNER DSC2 ECE1 ECHDC2 EIF1B ERMARD EXOSC1 FANK1 FAS FBXO33 FBXW4 FGF10 FGG FUS GALR1 GARRE1 GBX1 GNAL GPIHBP1 GPR35 GPR68 GPX2 GRAMD1B GSTO2 GTPBP3 H2AC15 H2BC11 HABP2 HAPSTR1 HDAC10 HK2 HNMT HTATSF1 IGFBP4 IGSF6 IP6K2 IREB2 IRX3 ITGAL ITGB2 KANK3 KBTBD2 LIX1 LRRC74B LRTM1 LZIC MAP3K15 MEAK7 MED20 MNDA MORN4 MPI MTTP MVK MYO3B NAV2 NCF1 NECAP2 NEGR1 NPTX2 NR4A3 OLFM1 OTOGL OTOR PAXX PCDHGA6 PDE4D PDE6D PDZD8 PEX5L PEX6 PITX2 PLXNA2 PM20D1 PPARA PPM1D PRELID3A PRMT3 PTX3 PYCARD RARRES1 RASA3 RASSF4 RBM7 RCAN1 REST RETREG3 RFT1 RFXAP RGS9 RMND5B RNF122 RPS19 RUBCNL RUSF1 RYK SAFB2 SCD SEC31B SFRP2 SFXN2 SGSM1 SH2D3A SHMT2 SLAMF9 SLC12A9 SLC5A4 SLC9A8 SLFNL1 SMIM13 SPRED3 SPRING1 STARD8 STBD1 STOX1 STYK1 SYNDIG1 TAPT1 TBXAS1 TCHP TGM2 TIGD4 TIMP1 TMEM131L TMEM39B TMEM42 TMPRSS13 TNK2 TNMD TRAK2 TRHDE TTPAL UEVLD UNC5CL USP20 VPS25 XPNPEP2 ZFP28 ZFPL1 ZNF580 ZNF664 ZRANB1

Column: 12864_2021_Article_8244.nxml--Transcription_factor
Caption: that can potentially regulate 104 of the 202 unique DEG gene name identifiers (Table **5**)  Regulators predicted for the set of annotated coding differentially expressed genesHMGA1HNF1AHNF4AIRF2PPARAPPARGRARARXRASREBF1SREBF2
Genes (10): HMGA1 HNF1A HNF4A IRF2 PPARA PPARG RARA RXRA SREBF1 SREBF2

Column: 12864_2021_Article_8244.nxml--Unnamed_0
Genes (5): CILP2 FGF10 OTOR PPARA SCD
